Paper: PMC11901535
Gene lists read by software from the paper's tables and supplementary files (Rummagene). Names were converted to human gene symbols, whatever the organism studied; row order is not kept.

Column: KEPI_A_2475276_SM1248.xlsx-PM-FGR_vs_C-PM-FGR-UCSC_RefGene_Name
Genes (36): PREX2 CCDC102B TLX1 RADIL ADARB2 OR6B2 HEY2 ZFPM2 CIROZ ANO4 KRT20 CLEC2L CPE TRIM27 SLC9A9 TENM2 SPATA4 RASA3 TNFRSF13B SCN7A C1QTNF12 PNP PODXL2 SSC5D GREB1 APBB1IP PRR15 LRP5 SEMA5A IL36R LCE4A RPGRIP1 DOK6 KNDC1 ZBTB45 OR6K6
